Source: Rummagene, which extracts columns of genes from supplementary tables. Genes are given as human symbols even where the study used another organism, and not in the table's order.

Genes (8): CPSF6, FEZ1, KIF5B, MX2, NUP153, SUN2, TNPO3, TRIM34
Column: 12977_2021_Article_577.nxml--Gene_name
Caption: modulate HIV-1 binding to capsid-binding molecules and ultimately affect phenotypic properties of HIV-1 (Table **2**)  Capsid-dependent cellular proteinsCPSF6Cyclophilin AFEZ1KIF5BMX2NUP153NUP358SUN2TNPO3TRIM5αTRIM34

Paper: PMC8549334
